Paper: PMC7604357
Source: Rummagene, which extracts columns of genes from supplementary tables. Genes are given as human symbols even where the study used another organism, and not in the table's order.

Column: fimmu-11-585414.nxml--Gene_ID
Caption: anti-apoptosis pathway genes (n = 27) and 33 genes involved in the autophagy pathway (**Table 1**)  Listing of host genes examined for apoptosis and autophagy processes in the gingival tissuesAutophagyEIF4G1MAPKSP1/LAMTOR3ATG101DRAM1DRAM2SNX4ATG14/BarkorDAPK1IGF1PIK3CGRB1SHIP2/INPPL1ATG3ATG4CATG4DATG5ATG7ATG16L2CALCOCO2CXCR4EIF2AK3/PERKEIF2AK4/GCN2GABARAPL2/ ATG8cPLIN2BADBAK1CASP8CTSL2/CTSVEPAS1FASLAMP2PRKCQVAMP8
Genes (27): AKT3, APAF1, ATM, BID, BIRC3, CASP1, CASP10, CASP3, CASP7, CASP8, CD2, CFLAR, CSF2RB, DAPK1, ENDOD1, FAS, IL1A, IL1B, IL1R1, IL1RAP, IRAK3, NOL3, PIK3CD, PIK3CG, PRKACB, PRKAR2B, TRAF3

Column: fimmu-11-585414.nxml--Gene_ID_1
Genes (26): ATG101, ATG16L2, ATG3, ATG4C, ATG4D, ATG5, ATG7, BAD, BAK1, CALCOCO2, CASP8, CXCR4, DAPK1, DRAM1, DRAM2, EIF4G1, EPAS1, FAS, IGF1, LAMP2, PIK3CG, PLIN2, PRKCQ, RB1, SNX4, VAMP8
